Paper: PMC8501769
Gene lists read by software from the paper's tables and supplementary files (Rummagene). Names were converted to human gene symbols, whatever the organism studied; row order is not kept.

Column: mmc4.xlsx-Table_S2_Proteomic_Profiling-Unnamed_2
Caption: integrity-associated proteins including actin, alpha-tubulin, and lamin was also identified in the proteomic analysis (**Table S3**)  Table S3. Proteomic profiling of ITGA2-edited cells
Genes (1480): AARS1 AARS2 AASDHPPT ABCC6 ABCD3 ABCE1 ABCF1 ABCF2 ABHD14B ABI1 ACACA ACADSB ACAT1 ACAT2 ACLY ACO1 ACOT7 ACOT9 ACSL3 ACTB ACTC1 ACTG1 ACTL6A ACTN1 ACTN4 ACTR1A ACTR1B ACTR2 ACTR3 ADAMTS1 ADAR ADD1 ADD3 ADH5 ADNP ADRM1 ADSL AFAP1L2 AFG3L2 AGK AGPS AGRN AHCTF1 AHCY AHCYL1 AHNAK AHNAK2 AHSA1 AHSG AIMP1 AIMP2 AK1 AK4 AKAP17A AKR1B1 AKT1 ALCAM ALDH16A1 ALDH18A1 ALDH1B1 ALDH7A1 ALDOA ALDOC ALYREF ANKHD1 ANP32B ANXA1 ANXA11 ANXA2 ANXA3 ANXA4 ANXA5 ANXA6 AP1B1 AP1G1 AP1M1 AP1S1 AP2A1 AP2A2 AP2B1 AP2M1 AP2S1 AP3B1 AP3D1 AP3M1 AP3S1 APEH APEX1 API5 APOH APOL2 APRT ARCN1 ARF3 ARF4 ARF5 ARF6 ARGLU1 ARHGAP1 ARHGDIA ARHGEF40 ARID2 ARK2N ARL1 ARL2 ARL8B ARPC4 ASCC2 ASCC3 ASF1B ASPH ATAD3A ATG7 ATL3 ATP1A1 ATP2A2 ATP5F1A ATP5F1B ATP5F1C ATP5MF ATP5MG ATP5PB ATP5PO ATP6V1H ATXN10 AURKAIP1 AXL BAG2 BAP1 BAZ1B BCAR1 BCAR3 BCAS2 BCCIP BICC1 BLMH BMS1 BRD7 BRIX1 BTF3 BUB3 BZW1 C11orf98 C19orf53 C1orf35 CAAP1 CACYBP CAD CALD1 CALM1 CALR CAND1 CANX CAP1 CAPN1 CAPN2 CAPNS1 CAPRIN1 CAPZA1 CAPZB CARM1 CAV1 CAVIN1 CAVIN2 CBR1 CBR3 CBX3 CCAR2 CCDC124 CCDC137 CCDC150 CCDC86 CCN1 CCN2 CCNL1 CCT2 CCT3 CCT4 CCT5 CCT6A CCT7 CCT8 CD44 CD70 CD81 CDA CDC42 CDC42BPB CDC5L CDIPT CDK1 CDK11B CDK12 CDK13 CDK9 CEBPZ CENPC CETN2 CFAP20 CFL1 CFL2 CHAF1A CHD2 CHD3 CHD4 CHERP CHTOP CKAP4 CKB CLIC1 CLIC4 CLINT1 CLPTM1L CLPX CLTA CLTC CMAS CMPK1 CNBP CNN2 CNN3 CNOT1 CNOT12 CNP COASY COG1 COL12A1 COL18A1 COL1A1 COL4A1 COL4A2 COL5A1 COPA COPB1 COPB2 COPE COPG1 COPG2 COPS2 COPS3 COPS6 CORO1C COTL1 COXFA4 CPNE1 CPNE3 CPOX CPSF1 CPSF2 CPSF4 CPSF6 CPSF7 CPT1A CRIP2 CSDE1 CSE1L CSNK2A1 CSNK2A2 CSNK2B CSRP1 CSTB CTBP2 CTCF CTDSPL2 CTNNA1 CTNNB1 CTNND1 CTNND2 CTPS1 CTPS2 CTSD CTTN CUL4A CUL4B CYB5R3 CYFIP1 DAPK1 DARS1 DCD DCDC2 DCK DCTN1 DDB1 DDOST DDX1 DDX10 DDX17 DDX18 DDX19A DDX19B DDX20 DDX21 DDX24 DDX27 DDX39A DDX3X DDX46 DDX47 DDX5 DDX50 DDX54 DDX6 DEK DHCR24 DHCR7 DHX15 DHX29 DHX30 DHX37 DHX38 DHX40 DHX57 DHX8 DHX9 DIS3 DKK1 DLAT DLST DNAJA1 DNAJA2 DNAJC11 DNAJC21 DNAJC7 DNAJC9 DNM1L DNM2 DOT1L DPM1 DPYSL2 DPYSL3 DRG1 DSTN DUT DVL1 DVL2 DYM DYNC1H1 DYNC1I2 DYNC1LI1 DYNC1LI2 DYNLL1 DYNLRB1 DYNLT1 EBNA1BP2 ECHS1 ECPAS EDC4 EDF1 EDIL3 EEF1A1 EEF1B2 EEF1D EEF1E1 EEF1G EEF2 EFR3A EFTUD2 EGFR EHD1 EHD2 EHD4 EIF1AX EIF2A EIF2AK2 EIF2B1 EIF2B3 EIF2B4 EIF2B5 EIF2S1 EIF2S2 EIF2S3 EIF3A EIF3B EIF3C EIF3D EIF3E EIF3F EIF3G EIF3H EIF3I EIF3L EIF3M EIF4A1 EIF4A3 EIF4B EIF4E EIF4G1 EIF4G2 EIF4G3 EIF4H EIF5A EIF5B EIF6 ELAVL1 ELMOD2 ELOVL1 ELOVL5 ELP1 EMC1 EMC3 EMD ENO1 EPB41L2 EPM2AIP1 EPRS1 EPS8L2 ERBB2 ERBIN ERCC3 ERLIN1 ERLIN2 ERP29 ESYT1 ETF1 ETFA ETHE1 EWSR1 EXOC4 EXOC6B EZR F2 F5 FAF1 FAM120A FANCI FARP1 FARSA FARSB FASN FAU FBL FBXO28 FDPS FEN1 FERMT2 FGF2 FH FHL2 FIP1L1 FKBP1A FLG2 FLII FLNA FLNB FMNL2 FMR1 FRG1 FRYL FSCN1 FSTL1 FTSJ3 FUS FXR1 FXR2 G3BP1 G3BP2 G6PD GANAB GAPDH GARS1 GART GATAD2A GATAD2B GBE1 GCN1 GDI2 GEMIN4 GFPT1 GLIPR2 GLS GLYR1 GMDS GMPS GNA11 GNAI2 GNAI3 GNAS GNB1 GNB2 GNE GNL1 GNL2 GNL3 GOT2 GPATCH4 GPATCH8 GPI GRIK4 GRWD1 GSN GSTO1 GSTP1 GTPBP1 GTPBP4 H2AJ H2BC12 H3C1 H4C1 HACD2 HACD3 HACL2 HADH HADHA HADHB HBA1 HCFC1 HDAC1 HDAC2 HDGF HDGFL2 HDHD5 HDLBP HERC4 HERC5 HEXIM1 HEXIM2 HGS HIP1R HK1 HLA-A HLA-B HLA-C HLTF HM13 HMGA1 HMGB1 HMGCS1 HMGN1 HMGN2 HMGN4 HMMR HNRNPA0 HNRNPA1 HNRNPA2B1 HNRNPA3 HNRNPAB HNRNPC HNRNPD HNRNPF HNRNPH1 HNRNPH2 HNRNPH3 HNRNPK HNRNPL HNRNPM HNRNPR HNRNPU HNRNPUL1 HNRNPUL2 HP1BP3 HPRT1 HRNR HSD17B10 HSD17B12 HSDL2 HSP90AA1 HSP90AB1 HSP90B1 HSPA1A HSPA5 HSPA8 HSPA9 HSPB1 HSPD1 HSPE1 HSPG2 HSPH1 HTRA1 HUWE1 IARS1 IDH1 IDH2 IDH3A IFIT5 IGF2BP2 IGFBP3 IGFBP5 ILF2 ILF3 ILK IMMT IMPDH2 INF2 ING5 IPO11 IPO4 IPO5 IPO7 IPO8 IPO9 IQGAP1 ITCH ITGA2 ITGB1 ITGB4 ITPR3 KANK2 KARS1 KDELR1 KHDRBS1 KHSRP KIF11 KIF13B KIF23 KIF2C KIF4A KIF5B KIFC1 KLC1 KMT2A KNTC1 KPNA1 KPNA2 KPNA3 KPNA4 KPNA6 KPNA7 KPNB1 KTN1 LAMA5 LAMC1 LARP1 LARP4 LARS1 LAS1L LASP1 LBR LCN1 LDHA LDHB LGALS1 LGMN LIMS1 LLPH LMCD1 LMF2 LMNA LMNB1 LMNB2 LOC102724594 LONP1 LOXL2 LPCAT1 LRPPRC LRRC17 LRRC47 LRRC59 LSM14B LTA4H LTBP1 LTF LTV1 LUC7L LUC7L2 LUC7L3 LUZP1 LYAR LYZ MACF1 MAGED2 MAGT1 MAP1B MAP2K2 MAP4 MAP4K4 MAP7D1 MAPKAP1 MARS1 MAT2A MATN2 MATR3 MBD1 MBD2 MBOAT7 MCM2 MCM3 MCM4 MCM5 MCM6 MCM7 MCMBP MCU MDH1 MDH2 MDN1 MED24 MEPCE METAP1 MFGE8 MGST3 MICOS13 MIF MISP MKI67 MMS19 MOB1B MORF4L1 MORF4L2 MRGBP MRPL15 MRPL23 MRPL24 MRPL27 MRPL41 MRPL43 MRPL44 MRPL47 MRPS16 MRPS17 MRPS18B MRPS21 MRPS22 MRPS26 MRPS27 MRPS34 MRPS35 MRPS5 MRPS9 MSH2 MSH6 MSMO1 MSN MT-CO2 MT2A MTA2 MTDH MTHFD1 MYBBP1A MYH10 MYH14 MYH9 MYL1 MYL12B MYL6 MYO18A MYO1B MYO1C MYO1D MYO1E MYO5A MYOF NAA15 NAA16 NAA35 NAA40 NACA NAE1 NAMPT NAP1L1 NARS1 NASP NAT10 NCAPD2 NCAPG NCAPH NCBP1 NCKAP1 NCLN NDUFA10 NDUFA9 NDUFS2 NDUFS7 NDUFS8 NEDD9 NEFH NEMF NF1 NF2 NFIX NGDN NHERF2 NHLRC2 NIBAN2 NIBAN3 NIFK NIPBL NIPSNAP1 NLRP2 NME2 NMT1 NNMT NOC2L NOC3L NOL10 NOL9 NOM1 NONO NOP14 NOP16 NOP2 NOP53 NOP56 NOP58 NPEPPS NPM1 NPNT NQO1 NRG1 NSD2 NSDHL NSF NSUN2 NTPCR NUCLEOLIN NUDC NUDT21 NUMA1 NUP153 NUP160 NUP188 NUP205 NUP214 NUP85 NUP88 NUP93 NUSAP1 NUTF2 NXF1 NXN OAT OGT OLA1 OPA1 OSTC OTUB1 OXCT1 OXSR1 P4HA1 P4HB PA2G4 PABPC1 PAICS PAK1IP1 PAK2 PALLD PARK7 PARP1 PARP2 PATL1 PAWR PBRM1 PC PCBP1 PCBP2 PCID2 PCNA PDCD4 PDCD6 PDCD6IP PDGFRB PDIA3 PDIA6 PDLIM7 PDS5A PDS5B PDXK PEBP1 PEG10 PELO PELP1 PEPD PES1 PFAS PFKL PFKP PFN1 PFN2 PGAM1 PGAM5 PGD PGK1 PGM1 PGM2 PGM2L1 PGM3 PGRMC2 PHB1 PHB2 PHF10 PHF6 PHGDH PHLDB2 PHRF1 PI4KA PIK3CB PKM PLCB3 PLCB4 PLEC PLEK2 PLIN3 PLOD1 PLRG1 PLS3 PLXNB2 PNO1 POC1A POLDIP3 POLR2B POLR2C POLR2H POLRMT POP1 PPA1 PPAN PPIA PPIB PPM1G PPME1 PPP1CA PPP1CB PPP1R12A PPP2CA PPP2R1A PPP2R2A PPP2R5D PRDX1 PRDX2 PRDX3 PRDX4 PRDX6 PRKAA1 PRKACA PRKACB PRKAG1 PRKCA PRKCSH PRKD2 PRKDC PRMT1 PRMT3 PRMT5 PRP4K PRPF19 PRPF31 PRPF40A PRPF6 PRPF8 PRPS1 PRPS2 PRPSAP1 PRRC2C PRSS23 PSAT1 PSIP1 PSMA1 PSMA2 PSMA3 PSMA4 PSMA5 PSMA6 PSMA7 PSMB1 PSMB2 PSMB3 PSMB4 PSMB5 PSMB6 PSMC1 PSMC2 PSMC3 PSMC4 PSMC5 PSMC6 PSMD1 PSMD10 PSMD11 PSMD12 PSMD13 PSMD14 PSMD2 PSMD3 PSMD4 PSMD5 PSMD6 PSMD7 PSMD8 PSMF1 PSMG1 PTBP1 PTDSS1 PTGES3 PTMA PTPN1 PTPN13 PTPN14 PUF60 PUM1 PYCR3 PYGB PYGL QARS1 QNG1 QPRT QRICH1 RAB10 RAB11B RAB13 RAB14 RAB18 RAB1A RAB1B RAB2A RAB32 RAB3B RAB5A RAB5C RAB7A RABL6 RAC1 RACGAP1 RACK1 RAD23B RAD50 RAE1 RAI14 RALY RAN RANBP2 RANBP3 RANBP6 RANGAP1 RAP1B RARS1 RARS2 RB1 RBBP4 RBBP7 RBBP9 RBFOX1 RBM14 RBM15 RBM25 RBM26 RBM3 RBM39 RBMX RBMX2 RCC1 RCC2 RDX REPIN1 RER1 REXO4 RFC1 RFC2 RFC3 RFC5 RHEB RHOA RHOC RHOG RIC8A RICTOR RIF1 RIOX1 RNF2 RNF213 RNH1 RO60 ROCK1 RPA1 RPL10 RPL10A RPL11 RPL12 RPL13 RPL13A RPL14 RPL15 RPL17 RPL18 RPL18A RPL19 RPL21 RPL22 RPL23 RPL23A RPL24 RPL26 RPL26L1 RPL27 RPL27A RPL28 RPL29 RPL3 RPL30 RPL31 RPL32 RPL34 RPL35 RPL35A RPL36 RPL36A RPL36AL RPL37 RPL37A RPL38 RPL4 RPL5 RPL6 RPL7 RPL7A RPL8 RPL9 RPLP0 RPLP1 RPLP2 RPN1 RPN2 RPS10 RPS11 RPS12 RPS13 RPS14 RPS15 RPS15A RPS16 RPS17 RPS18 RPS19 RPS2 RPS20 RPS21 RPS23 RPS24 RPS25 RPS26 RPS27 RPS27A RPS28 RPS29 RPS3 RPS3A RPS4X RPS5 RPS6 RPS6KA1 RPS7 RPS8 RPS9 RPSA RPTOR RRAS2 RRBP1 RRM1 RRP1 RRP12 RRP15 RRP1B RRS1 RSBN1 RSBN1L RSL1D1 RTCB RTN4 RTRAF RUVBL1 RUVBL2 S100A10 S100A11 SAE1 SAFB SAFB2 SAP18 SAP30BP SAR1A SART1 SCAF1 SCAF4 SCRIB SCYL1 SEC11A SEC13 SEC16A SEC22B SEC23A SEC24B SEC24C SEC61A1 SEC61B SEC63 SEPTIN11 SEPTIN2 SEPTIN7 SEPTIN9 SERBP1 SERPINB6 SERPINC1 SERPINE1 SERPINH1 SET SF3A2 SF3B1 SF3B2 SF3B3 SF3B4 SF3B6 SFPQ SFXN1 SFXN3 SGPL1 SGTA SKP1 SLC1A5 SLC25A1 SLC25A10 SLC25A11 SLC25A13 SLC25A22 SLC25A24 SLC25A3 SLC25A4 SLC25A5 SLC25A6 SLC27A4 SLC2A1 SLC35E1 SLC35F6 SLC3A2 SLC7A5 SLC9A2 SLK SLTM SMARCA1 SMARCA4 SMARCA5 SMARCB1 SMARCC2 SMARCD1 SMARCD2 SMARCE1 SMC2 SMC3 SMC4 SMCHD1 SNIP1 SNRNP200 SNRNP70 SNRPA1 SNRPB SNRPD1 SNRPD2 SNRPD3 SNRPF SNU13 SNX2 SOD1 SON SORD SPATS2 SPATS2L SPCS2 SPTAN1 SPTBN1 SPTLC1 SPTLC2 SRP14 SRP19 SRP68 SRP72 SRP9 SRPK1 SRPK2 SRPRB SRRM1 SRRM2 SRRT SRSF11 SRSF3 SRSF5 SRSF7 SSR3 SSR4 SSRP1 ST13 STAT1 STAT3 STAU1 STIP1 STK10 STK24 STK26 STOML2 STRAP STT3A STT3B SUB1 SUCLA2 SUCLG1 SUCLG2 SUMO2 SUPT16H SURF4 SURF6 SYNCRIP TAF15 TAF2 TAGLN TAGLN2 TALDO1 TAOK1 TARDBP TARS1 TBC1D5 TBCB TBCD TCAF1 TCEA1 TCF25 TCOF1 TCP1 TECR TENT4B TEX10 TFG TFPI TFPI2 TFRC TGFB1I1 THBS1 THRAP3 THUMPD3 TIMM50 TJP1 TK1 TKT TLN1 TMA16 TMCO1 TMED10 TMEM109 TMEM258 TMEM263 TMEM33 TMPO TNPO1 TNPO3 TOMM22 TOMM40 TOP1 TOP2B TOR1AIP1 TPI1 TPM1 TPM3 TPM4 TPR TPT1 TRAM1 TRAP1 TRAPPC5 TRIM25 TRIM28 TRIM3 TRIOBP TRIP12 TRIP13 TRMT112 TSLIG3A TSLIG3B TSN TSPO TSR1 TUBA1A TUBA1B TUBA1C TUBA4A TUBAL3 TUBB TUBB2A TUBB3 TUBB4A TUBB4B TUBB6 TUBG1 TUBGCP2 TUBGCP3 TUFM TUSC3 TWF2 TXN TXNDC5 TXNL1 U2AF2 U2SURP UBA1 UBA3 UBA52 UBAP2 UBE2D3 UBE2L3 UBE2N UBE2O UBE2V1 UBE2Z UBE4B UBR4 UBTF UFL1 UGDH UHRF1 UIMC1 UPF1 UQCRC1 UQCRC2 UQCRQ USO1 USP10 USP14 USP36 USP39 USP7 USP9X UTP23 UTP3 UTRN VAPA VARS1 VAT1 VAV2 VCAN VCL VCP VDAC1 VDAC2 VDAC3 VKORC1 VMP1 VPS13C VPS26A VPS26B VPS35 VRK1 VTN VWA8 WAPL WARS1 WASF2 WASHC4 WASHC5 WDR1 WDR18 WDR33 WDR5 WDR82 XPC XPO1 XPO7 XPOT XRCC5 XRCC6 XRN2 YARS1 YBX1 YBX3 YIPF5 YLPM1 YTHDC1 YTHDC2 YTHDF2 YWHAB YWHAE YWHAG YWHAH YWHAQ YWHAZ ZC3H18 ZC3HAV1 ZCCHC17 ZFP28 ZFP91 ZFR ZMYM3 ZNF207 ZNF326 ZNF593 ZNF787 ZW10 ZYX
